Paper: PMC5129014
Source: Rummagene, which extracts columns of genes from supplementary tables. Genes are given as human symbols even where the study used another organism, and not in the table's order.

Column: srep37820.nxml--Multivariate_Cox_analysis
Genes (5): NOTCH1, PTP4A3, ITGB3, LGALS3, GAPDH
